Paper: PMC7326281
Gene lists read by software from the paper's tables and supplementary files (Rummagene). Names were converted to human gene symbols, whatever the organism studied; row order is not kept.

Column: pbio.3000679.s007.xlsx-Sheet1-PreyGene
Caption: mass spectrometry and analyzed by significance analysis of interactome (SAINT) to identify high-confidence interactions (**S1 Table**)  Raw mass spectrometry data for Myc-BirA*-PCM1-FKBP with and without rapamycin treatment in Kif5b-expressing cells.Mass spectrometry analysis of proximity interactors of Myc-BirA*-PCM1-FKBP proteins. Proximity interactors from two experimental and two technical replicates for each condition were analyzed by SAINT. FKBP, FK506 binding protein 12; Kif5b, kinesin family member 5b; PCM1, pericentriolar material 1; SAINT, significance analysis of interactome(XLSX)  Click here for additional data file
Genes (816): AAK1, AARS1, ABCF1, ABCF2, ABCF3, ABI1, ABL2, ACACB, ACBD3, ACIN1, ADAR, ADISSP, ADSL, AFDN, AFF4, AGFG1, AGTPBP1, AHNAK, AHSA1, AIMP2, ALDH3A2, AMOT, AMOTL1, ANAPC4, ANK3, ANKHD1, ANKRD17, ANKRD26, ANKS1A, ANLN, ANXA6, AP2S1, AP3B1, AP3D1, APC, ARCN1, ARFGAP1, ARFGAP3, ARFIP1, ARHGAP17, ARHGAP21, ARHGEF16, ARPIN-AP3S2, ASNS, ATG2B, ATG3, ATG4C, ATIC, ATP6V1A, ATXN10, AVEN, AZI2, BAG3, BAIAP2, BAIAP2L1, BAZ1B, BBS7, BCAS2, BCAS3, BICC1, BICD1, BLOC1S4, BLTP2, BMP2K, BPNT1, BRAP, BRD4, BRIX1, BTF3, BUB1, BUB1B, BZW1, BZW2, C10orf88, C1orf198, C21orf91, C2CD4C, CALD1, CAMK1, CAMSAP1, CAMSAP2, CAMSAP3, CAND1, CAP1, CASKIN2, CAST, CBL, CC2D1A, CCDC112, CCDC124, CCDC138, CCDC14, CCDC15, CCDC174, CCDC18, CCDC22, CCDC28A, CCDC43, CCDC50, CCDC6, CCDC66, CCDC77, CCDC85C, CCDC9, CCDC92, CCDC93, CCHCR1, CCNB1, CCNB2, CCNT1, CCNT2, CCP110, CD2AP, CDC123, CDC20, CDC73, CDK1, CDR2, CDR2L, CDV3, CENPE, CENPH, CEP112, CEP128, CEP131, CEP152, CEP162, CEP164, CEP170, CEP170B, CEP350, CEP43, CEP44, CEP55, CEP57, CEP63, CEP72, CEP83, CEP85, CEP85L, CEP89, CEP95, CEP97, CFAP36, CFAP97, CHD4, CHMP2B, CHMP4B, CHMP5, CHMP7, CIAPIN1, CIP2A, CKAP2, CKAP2L, CKAP5, CLASP1, CLASP2, CLINT1, CNN2, CNN3, CNOT10, CNOT11, COG7, COMMD8, COPA, COPB1, COPG2, COPZ1, CORO1B, CPNE3, CPSF3, CRACD, CRK, CRKL, CRTC1, CSDE1, CSNK1A1L, CSNK1D, CSPP1, CSRP2, CSTF2, CSTF2T, CSTPP1, CTIF, CTNNAL1, CTNND1, CTPS1, CTTN, CTTNBP2NL, CUL1, CUL4B, CYB5R3, CYLD, DAP, DARS2, DBN1, DBNL, DCP1A, DCP1B, DCTN1, DCTN2, DDOST, DDX10, DDX42, DDX5, DEPDC1B, DHX29, DHX36, DIAPH2, DIAPH3, DIDO1, DIP2A, DIS3, DLD, DLG1, DLGAP5, DNAAF2, DNAJB1, DNAJC12, DNM1L, DNMBP, DNMT1, DOCK7, DPY30, DPYSL4, DRC4, DTNA, DTX3L, DUSP12, DVL1, DVL2, DVL3, DYNC1LI1, DZIP1, ECD, EDC4, EDF1, EEF2K, EFHD2, EGLN1, EHBP1, EIF2A, EIF2AK2, EIF2S3, EIF3E, EIF3H, EIF3L, EIF4ENIF1, EIF4G2, EIF4G3, EIF4H, EIF5, EIF5B, ELOVL1, ELP1, ELP4, ENAH, ENSA, ENTR1, EPB41, EPB41L2, EPB41L3, EPN1, EPS15L1, EPS8, ERC1, ERCC6L, ETF1, EVI5, EXOC1, EXOC3, EXOC4, FAM114A2, FAM117B, FAM161A, FAM184A, FAM193A, FAM193B, FAM50A, FAM91A1, FARSA, FARSB, FAXDC2, FBXL18, FBXO5, FBXW11, FERMT2, FHOD1, FIP1L1, FKBP1A, FKBP3, FMR1, FNBP1, FNDC3A, FUBP3, FXR1, FXR2, G3BP2, GAK, GAPVD1, GCC1, GCC2, GCFC2, GEMIN5, GGA1, GGA3, GIGYF2, GIPC1, GIT1, GIT2, GKAP1, GLCCI1, GLE1, GOLGA3, GOLGA5, GOLPH3, GPI, GPRASP2, GRK2, GSDME, GSE1, GSPT1, GTF2A1, GTF2E2, GTF3C4, GTSE1, HACD3, HAUS1, HAUS2, HAUS3, HAUS4, HAUS6, HAUS8, HBS1L, HCFC1, HDDC2, HDLBP, HLCS, HMG20A, HMMR, HNRNPAB, HOOK1, HROB, HSD17B4, ICE2, IDH1, IFIT5, IFT20, IFT46, IFT54, IFT57, IFT74, IFT81, IGBP1, IK, ILKAP, INPPL1, IPMK, IPO5, IPO7, IPO8, IPO9, IQCB1, IRAK1, ITGB3BP, JPT1, KARS1, KATNA1, KATNAL1, KEAP1, KIAA0586, KIAA0753, KIAA1328, KIAA1671, KIF14, KIF16B, KIF18B, KIF20A, KIF23, KIF3A, KIF3B, KIF4B, KIF5B, KIF7, KIZ, KLC2, KPNA3, KPNA4, KPNA6, KPNB1, L3MBTL3, LAMA5, LARP1, LARP4, LASP1, LCA5, LIMA1, LIMCH1, LIMD1, LMO7, LPP, LRCH2, LRRC40, LRRFIP1, LTV1, LUZP1, LYPLA2, LZTFL1, MACROH2A1, MAD1L1, MAD2L2, MAEA, MAGED1, MAP4, MAP4K4, MAP4K5, MAP7D3, MAPKAPK2, MAPRE1, MAPRE2, MAPT, MARK2, MCM10, MDC1, MED29, MED4, MIB1, MICALL1, MKI67, MLF1, MNS1, MOB3A, MOB3B, MPHOSPH9, MPP1, MPRIP, MRE11, MRTFB, MSN, MSTO1, MTDH, MTMR1, MTMR6, MTOR, MYH7B, MYO6, N4BP1, N4BP2, NAA15, NANP, NAP1L4, NAV1, NCAPG, NCAPH, NCK1, NCK2, NDC80, NDE1, NEDD1, NEFM, NEK1, NEK9, NFKB1, NFKBIE, NFX1, NHLRC2, NMT1, NOL11, NOP14, NPLOC4, NRBF2, NSDHL, NSF, NSFL1C, NT5DC2, NUCB2, NUCKS1, NUDC, NUDT5, NUF2, NUMB, NUMBL, NUP133, NUP214, NUP62, NXPH1, OCRL, ODF2, ODF2L, OFD1, OLA1, ORC2, OSBPL11, OXSR1, PAK4, PALLD, PALM2AKAP2, PATL1, PAWR, PCM1, PCNT, PDAP1, PDCD5, PDCD6IP, PDLIM1, PDLIM4, PDLIM5, PDLIM7, PDRG1, PDZRN3, PEA15, PEX5, PFKP, PGAM4, PGK1, PHACTR4, PHAX, PHB2, PHF3, PIBF1, PICALM, PIH1D1, PIK3C2A, PIK3C3, PIP4K2A, PIP4K2C, PKN2, PLA2G4A, PLEKHA1, PLEKHA5, PLIN3, PLK1, PLRG1, PLS1, PLS3, PMPCA, PNN, POLA2, POLDIP3, POLH, PPFIA1, PPID, PPP1R10, PPP1R12A, PPP1R2, PPP1R9B, PPP2R5D, PPP6R3, PRIM2, PRKAR2A, PRMT7, PRPF19, PRPF3, PRPF8, PRRC2A, PRRC2B, PRRC2C, PRUNE1, PSMA4, PSMD12, PSMD13, PSMD4, PSMD8, PSME2, PSPC1, PTK2, PTPN11, PXN, PYGL, PYM1, R3HCC1L, RAB10, RAB3GAP1, RAB3GAP2, RAB8A, RADX, RAI14, RANBP1, RANBP2, RANBP3, RANGAP1, RAPH1, RASSF8, RB1CC1, RBBP6, RBM17, RBM26, RBM27, RBM33, RBSN, RDX, RELCH, REPS1, RFC4, RIC8A, RICTOR, RILPL1, RNF10, RNF214, RNF25, RPAP2, RPAP3, RPF2, RPGRIP1L, RPN1, RPRD2, RPS5, RRBP1, RTN4, RUFY1, SAMD4B, SAP30BP, SART1, SASS6, SCOC, SCYL2, SCYL3, SDCBP, SEC24B, SEC31A, SECISBP2, SEL1L, SENP2, SEPTIN8, SEPTIN9, SGF29, SH3D19, SH3GL1, SH3GLB1, SH3KBP1, SH3PXD2B, SHC1, SIK2, SKA3, SLC16A1, SLC36A4, SLK, SMAP1, SMAP2, SMARCE1, SMG6, SMG7, SMG9, SMU1, SNAP29, SNCA, SNRPE, SNW1, SNX1, SNX2, SNX4, SNX5, SNX6, SNX9, SPAG9, SPART, SPAST, SPATS2, SPATS2L, SPDL1, SPEN, SPICE1, SRGAP2, SRGAP2C, SRP54, SRP68, SRSF11, SSX2IP, STAM, STARD13, STAT1, STAT3, STEEP1, STK24, STK3, STMN1, STRAP, STRIP1, STRN, STRN3, STRN4, STX5, STXBP4, SUGP1, SUGT1, SUPT16H, SUPT5H, SWAP70, SYAP1, SYDE1, SYNJ1, TAB3, TACC3, TAF7, TANC1, TANK, TARDBP, TBC1D10B, TBC1D15, TBC1D22B, TBC1D2B, TBC1D31, TBC1D5, TBCA, TBCE, TBL3, TCERG1, TCHP, TDRD3, TEDC2, TES, TEX9, TFAP2B, TFIP11, THOC2, THOC7, TIPRL, TJP1, TK1, TKT, TLN1, TMF1, TNIK, TNIP1, TNNC2, TNPO2, TNRC6B, TOM1L2, TOX2, TP53BP2, TPD52, TPD52L2, TPPP, TPR, TPX2, TRIM25, TRIM26, TRIM37, TRIM9, TRIP12, TRIP6, TRIR, TROAP, TSC1, TSNAX, TTC12, TTC28, TTC4, TTC9C, TTF2, TTK, TUBA1B, TUBGCP2, TXLNA, TXLNG, TXNDC9, TXNL1, UACA, UBAP1, UBAP2, UBE2M, UBE2O, UBFD1, UBP1, UFD1, UGGT1, UNC45A, UPF1, UPF3B, USO1, USP14, USP15, USP7, USP9Y, UTP14A, UTP15, UTP4, UTRN, VASP, VBP1, VCL, VCPIP1, VIPAS39, VPS11, VPS13A, VPS25, VPS50, VPS53, VPS54, WAPL, WASL, WDR36, WDR43, WDR44, WDR70, WIPI2, WWOX, XIAP, XRN1, YAP1, YARS1, YTHDC2, ZC2HC1A, ZC3H14, ZC3H15, ZC3H18, ZC3H4, ZC3HAV1, ZFYVE16, ZNF318, ZNF512, ZNF598, ZNF655, ZW10, ZWINT, ZYX

Column: pbio.3000679.s008.xlsx-Unique_Peptides-PlusRapa
Caption: rapamycin treatment and 601 interactions after rapamycin treatment (Bayesian false discovery rate [BFDR] <0.01) (**S2 Table**)  Unique proteins identified in control and rapamycin-treated Myc-BirA*-PCM1-FKBP.Proteins with BFDR (<0.01) values were defined as part of the PCM1 interactomes. Tab 1: Unique peptides identified in control and rapamycin-treated cells (−Rapa versus +Rapa). Tab 2: Proteins enriched (>1.25-fold relative to control), depleted (<0.75-fold relative to control), and unaltered in rapamycin-treated cells relative to control cells. BFDR, Bayesian false discovery rate; FKBP, FK506 binding protein 12; PCM1, pericentriolar material 1; Rapa, rapamycin(XLSX)  Click here for additional data file
Genes (537): AARS1, ABCF2, ABCF3, ACBD3, ACIN1, ADISSP, ADSL, AFDN, AGFG1, AGTPBP1, AHNAK, AHSA1, AIMP2, AMOT, ANK3, ANKRD17, ANKRD26, ANKS1A, ANLN, AP3D1, APC, ARCN1, ARFGAP1, ARFGAP3, ARFIP1, ARHGAP17, ARHGAP21, ARHGEF16, ARPIN-AP3S2, ATIC, BAG3, BAIAP2, BBS7, BCAS2, BCAS3, BICD1, BRAP, BTF3, BUB1, BUB1B, BZW2, C10orf88, C1orf198, C2CD4C, CALD1, CAMSAP1, CAMSAP2, CAMSAP3, CAP1, CAST, CBL, CC2D1A, CCDC112, CCDC124, CCDC138, CCDC14, CCDC18, CCDC22, CCDC43, CCDC50, CCDC6, CCDC66, CCDC77, CCDC85C, CCDC92, CCDC93, CCHCR1, CCNB1, CCNB2, CCNT1, CCP110, CD2AP, CDC123, CDC20, CDV3, CENPH, CEP112, CEP128, CEP131, CEP162, CEP164, CEP170, CEP170B, CEP350, CEP43, CEP44, CEP55, CEP57, CEP63, CEP72, CEP85, CEP95, CEP97, CFAP36, CFAP97, CHD4, CHMP2B, CHMP4B, CHMP5, CHMP7, CIAPIN1, CIP2A, CKAP2, CKAP5, CLASP1, CLASP2, CLINT1, CNN2, CNN3, CNOT11, COG7, COPA, COPB1, COPG2, CORO1B, CPNE3, CPSF3, CRK, CRKL, CRTC1, CSDE1, CSNK1A1L, CSNK1D, CSPP1, CSTF2, CSTF2T, CSTPP1, CTNND1, CTPS1, CTTN, CTTNBP2NL, CUL1, CUL4B, CYLD, DBNL, DCP1A, DCP1B, DCTN1, DCTN2, DDOST, DDX10, DEPDC1B, DHX29, DIAPH3, DLGAP5, DNAAF2, DNM1L, DNMT1, DPYSL4, DRC4, DVL2, DVL3, DYNC1LI1, DZIP1, ECD, EDF1, EFHD2, EGLN1, EHBP1, EIF2A, EIF3E, EIF3H, EIF4ENIF1, EIF4G3, EIF5, EIF5B, ELP4, ENAH, ENSA, ENTR1, EPB41, EPB41L3, EPN1, EPS15L1, EPS8, ERC1, ERCC6L, ETF1, EXOC4, FAM114A2, FAM184A, FAM193A, FAM50A, FAM91A1, FBXO5, FERMT2, FKBP1A, FKBP3, FMR1, FUBP3, FXR2, GAK, GAPVD1, GCC2, GCFC2, GEMIN5, GGA1, GGA3, GIGYF2, GIT2, GLCCI1, GLE1, GOLGA3, GOLPH3, GPI, GPRASP2, GRK2, GTF2A1, GTF2E2, HACD3, HAUS1, HAUS2, HAUS3, HAUS6, HAUS8, HBS1L, HCFC1, HDDC2, HDLBP, HLCS, HMG20A, HMMR, HNRNPAB, HOOK1, HROB, HSD17B4, IFIT5, IFT20, IFT46, IFT54, IFT57, IFT74, IFT81, IGBP1, IK, IPO7, IPO8, IRAK1, JPT1, KARS1, KATNA1, KIAA0586, KIAA0753, KIAA1328, KIAA1671, KIF14, KIF16B, KIF23, KIF3A, KIF5B, KIF7, KIZ, KLC2, KPNA3, KPNA4, KPNB1, LAMA5, LARP1, LASP1, LCA5, LIMA1, LIMD1, LMO7, LRCH2, LRRFIP1, LUZP1, LYPLA2, MACROH2A1, MAD2L2, MAGED1, MAP4, MAP4K4, MAP7D3, MAPRE1, MAPRE2, MAPT, MARK2, MCM10, MDC1, MED29, MIB1, MICALL1, MOB3A, MOB3B, MPHOSPH9, MPP1, MPRIP, MRE11, MRTFB, MTMR1, MTOR, N4BP1, N4BP2, NANP, NAP1L4, NAV1, NCAPG, NCK1, NDE1, NEDD1, NEK1, NEK9, NFKBIE, NHLRC2, NMT1, NOL11, NRBF2, NSDHL, NSFL1C, NUCKS1, NUDC, NUDT5, NUF2, NUMB, NUMBL, NUP214, NUP62, OCRL, ODF2, ODF2L, OFD1, OLA1, ORC2, OSBPL11, PAK4, PALM2AKAP2, PCM1, PCNT, PDAP1, PDCD5, PDCD6IP, PDLIM1, PDLIM4, PDLIM5, PEA15, PGAM4, PGK1, PHACTR4, PHAX, PHB2, PIBF1, PICALM, PIK3C2A, PKN2, PLEKHA1, PLEKHA5, PLK1, PLRG1, PLS3, PMPCA, PNN, POLDIP3, PPFIA1, PPP1R12A, PPP1R9B, PPP2R5D, PPP6R3, PRMT7, PRPF3, PRPF8, PRRC2A, PRRC2B, PRRC2C, PRUNE1, PSMD13, PSMD4, PTPN11, PXN, PYGL, PYM1, RAB8A, RANBP2, RANBP3, RANGAP1, RAPH1, RBM17, RBM26, RBM27, RDX, RELCH, RFC4, RIC8A, RICTOR, RNF10, RNF214, RPAP2, RPAP3, RPF2, RPGRIP1L, RPN1, RPRD2, RUFY1, SAMD4B, SAP30BP, SASS6, SCOC, SCYL2, SCYL3, SDCBP, SEC24B, SEC31A, SECISBP2, SEL1L, SENP2, SEPTIN9, SGF29, SH3D19, SH3GL1, SH3GLB1, SH3PXD2B, SHC1, SKA3, SLC16A1, SLK, SMAP1, SMAP2, SMG6, SMG7, SMG9, SMU1, SNAP29, SNCA, SNRPE, SNW1, SNX1, SNX2, SNX4, SNX5, SNX6, SNX9, SPAG9, SPART, SPATS2, SPDL1, SPEN, SPICE1, SRP54, SRP68, SRSF11, SSX2IP, STAM, STAT1, STAT3, STEEP1, STK3, STMN1, STRAP, STRN, STRN3, STRN4, SUGP1, SUGT1, SUPT16H, SWAP70, SYAP1, TAB3, TACC3, TAF7, TANK, TARDBP, TBC1D15, TBC1D2B, TBC1D31, TBC1D5, TBCE, TCERG1, TCHP, TEX9, TFIP11, THOC2, THOC7, TIPRL, TJP1, TK1, TKT, TLN1, TMF1, TNIP1, TNRC6B, TP53BP2, TPD52, TPPP, TPR, TPX2, TRIM25, TRIM9, TROAP, TTC12, TTC28, TTC4, TTF2, TTK, TUBA1B, TXLNA, TXLNG, TXNDC9, TXNL1, UACA, UBAP1, UBAP2, UBE2M, UBE2O, UNC45A, UPF1, UPF3B, USP14, USP15, USP9Y, UTP14A, UTP4, VBP1, VCL, VCPIP1, VIPAS39, VPS11, VPS25, VPS50, VPS53, VPS54, WAPL, WDR36, WDR43, WIPI2, WWOX, XIAP, XRN1, YARS1, YTHDC2, ZC3H14, ZC3H15, ZC3H4, ZC3HAV1, ZFYVE16, ZNF598, ZNF655, ZWINT, ZYX

Column: pbio.3000679.s008.xlsx-Unique_Peptides-MinusRapa
Genes (597): AAK1, AARS1, ABCF1, ABCF2, ABCF3, ABI1, ACACB, ACBD3, ADAR, ADISSP, ADSL, AFDN, AGFG1, AGTPBP1, AHNAK, AIMP2, AMOT, ANAPC4, ANK3, ANKHD1, ANKRD17, ANKRD26, ANKS1A, ANLN, AP3D1, ARCN1, ARFGAP1, ARFGAP3, ARFIP1, ARHGAP17, ARHGAP21, ARHGEF16, ARPIN-AP3S2, ASNS, ATG2B, ATG4C, ATIC, ATP6V1A, ATXN10, AZI2, BAG3, BAIAP2, BBS7, BCAS2, BCAS3, BICD1, BLOC1S4, BLTP2, BRAP, BRD4, BRIX1, BTF3, BUB1, BUB1B, BZW1, C10orf88, CALD1, CAMK1, CAMSAP1, CAMSAP2, CAMSAP3, CAP1, CASKIN2, CAST, CBL, CC2D1A, CCDC124, CCDC138, CCDC14, CCDC174, CCDC18, CCDC22, CCDC28A, CCDC43, CCDC50, CCDC6, CCDC66, CCDC77, CCDC85C, CCDC92, CCDC93, CCNB1, CCNB2, CCNT1, CCNT2, CCP110, CD2AP, CDC20, CDC73, CDK1, CDV3, CENPE, CENPH, CEP112, CEP128, CEP131, CEP152, CEP162, CEP164, CEP170, CEP170B, CEP350, CEP43, CEP44, CEP55, CEP57, CEP63, CEP72, CEP83, CEP85, CEP89, CEP95, CFAP36, CFAP97, CHMP2B, CHMP4B, CHMP5, CHMP7, CIAPIN1, CIP2A, CKAP2, CKAP5, CLASP1, CLASP2, CLINT1, CNN2, CNN3, CNOT11, COG7, COMMD8, COPA, COPB1, COPG2, CORO1B, CPNE3, CPSF3, CRK, CRKL, CSDE1, CSNK1D, CSPP1, CSTF2, CSTF2T, CSTPP1, CTNNAL1, CTNND1, CTPS1, CTTN, CUL1, CUL4B, CYB5R3, CYLD, DBNL, DCP1A, DCP1B, DCTN1, DDX10, DDX42, DEPDC1B, DHX29, DIAPH3, DIS3, DLG1, DLGAP5, DNM1L, DNMT1, DPYSL4, DTX3L, DVL1, DVL2, DVL3, DYNC1LI1, ECD, EDC4, EDF1, EFHD2, EGLN1, EHBP1, EIF2A, EIF2AK2, EIF3L, EIF4ENIF1, EIF4G2, EIF4H, EIF5, EIF5B, ELP1, ELP4, ENAH, ENSA, ENTR1, EPB41, EPB41L3, EPN1, EPS15L1, EPS8, ERC1, ERCC6L, ETF1, EVI5, EXOC1, EXOC4, FAM114A2, FAM184A, FAM193A, FAM91A1, FARSA, FBXL18, FBXO5, FERMT2, FKBP1A, FMR1, FNBP1, FUBP3, FXR1, FXR2, GAK, GAPVD1, GCC2, GCFC2, GEMIN5, GGA1, GGA3, GIGYF2, GIT2, GKAP1, GLE1, GOLGA3, GPI, GPRASP2, GRK2, GSDME, GSE1, GTF2A1, GTSE1, HACD3, HAUS1, HAUS2, HAUS3, HAUS6, HAUS8, HBS1L, HCFC1, HDDC2, HDLBP, HLCS, HMG20A, HMMR, HOOK1, HROB, ICE2, IDH1, IFIT5, IFT20, IFT46, IFT54, IFT57, IFT74, IGBP1, IK, IPO7, IPO8, IPO9, IRAK1, JPT1, KATNA1, KIAA0586, KIAA0753, KIAA1328, KIAA1671, KIF14, KIF16B, KIF23, KIF3A, KIF4B, KIF5B, KIF7, KIZ, KPNA3, KPNA4, KPNB1, LAMA5, LARP1, LASP1, LIMA1, LIMD1, LMO7, LRRFIP1, LTV1, LUZP1, LYPLA2, LZTFL1, MACROH2A1, MAD2L2, MAGED1, MAP4, MAP4K4, MAP7D3, MAPRE1, MAPRE2, MAPT, MARK2, MCM10, MDC1, MED29, MIB1, MICALL1, MKI67, MNS1, MOB3A, MPHOSPH9, MPP1, MRE11, MRTFB, MSTO1, MTMR1, MTOR, MYO6, N4BP1, N4BP2, NANP, NAP1L4, NAV1, NCAPG, NCK1, NCK2, NEDD1, NEFM, NEK1, NEK9, NFKB1, NFKBIE, NFX1, NHLRC2, NMT1, NOL11, NRBF2, NSDHL, NUDC, NUDT5, NUF2, NUMB, NUMBL, NUP214, NUP62, NXPH1, OCRL, ODF2, ODF2L, OFD1, OLA1, ORC2, OSBPL11, OXSR1, PAK4, PALLD, PALM2AKAP2, PATL1, PAWR, PCM1, PCNT, PDAP1, PDCD5, PDCD6IP, PDLIM1, PDLIM4, PDLIM5, PDLIM7, PEA15, PEX5, PGAM4, PHACTR4, PHAX, PHF3, PIBF1, PICALM, PIH1D1, PIK3C3, PIP4K2A, PKN2, PLA2G4A, PLEKHA1, PLEKHA5, PLIN3, PLK1, PLRG1, PLS1, PLS3, PMPCA, PNN, PPFIA1, PPP1R12A, PPP1R2, PPP1R9B, PPP2R5D, PPP6R3, PRMT7, PRPF3, PRPF8, PRRC2A, PRRC2B, PRRC2C, PRUNE1, PSMD13, PSMD4, PSME2, PTPN11, PXN, PYGL, PYM1, R3HCC1L, RAB8A, RANBP1, RANBP2, RANBP3, RANGAP1, RAPH1, RASSF8, RB1CC1, RBBP6, RBM26, RBM27, RBM33, RDX, RELCH, REPS1, RFC4, RNF10, RNF214, RPAP2, RPAP3, RPGRIP1L, RPN1, RPRD2, RTN4, RUFY1, SAMD4B, SAP30BP, SART1, SASS6, SCYL2, SCYL3, SDCBP, SEC24B, SEC31A, SECISBP2, SENP2, SEPTIN9, SH3D19, SH3GL1, SH3GLB1, SH3PXD2B, SHC1, SIK2, SKA3, SLC16A1, SLK, SMAP1, SMARCE1, SMG6, SMG7, SMG9, SMU1, SNAP29, SNCA, SNRPE, SNW1, SNX1, SNX2, SNX4, SNX5, SNX6, SNX9, SPAG9, SPART, SPAST, SPATS2, SPATS2L, SPDL1, SPEN, SPICE1, SRGAP2, SRGAP2C, SRP54, SRP68, SRSF11, SSX2IP, STAM, STAT1, STAT3, STEEP1, STK24, STK3, STMN1, STRAP, STRN, STRN3, STRN4, STX5, STXBP4, SUGP1, SUGT1, SUPT16H, SWAP70, SYAP1, SYNJ1, TAB3, TACC3, TAF7, TANC1, TANK, TBC1D10B, TBC1D15, TBC1D2B, TBC1D31, TBC1D5, TBCA, TBCE, TCHP, TDRD3, TEDC2, TES, TEX9, TFIP11, THOC2, THOC7, TIPRL, TJP1, TKT, TLN1, TMF1, TNIK, TNIP1, TNRC6B, TP53BP2, TPD52, TPD52L2, TPR, TPX2, TRIM25, TRIM9, TRIP12, TRIR, TROAP, TSNAX, TTC12, TTC28, TTC4, TTC9C, TTF2, TTK, TUBGCP2, TXLNA, TXLNG, TXNDC9, TXNL1, UACA, UBAP1, UBAP2, UBE2M, UBE2O, UFD1, UNC45A, UPF1, UPF3B, USO1, USP14, USP15, UTP15, UTP4, UTRN, VBP1, VCL, VCPIP1, VIPAS39, VPS11, VPS13A, VPS25, VPS50, VPS54, WDR36, WDR43, WDR44, WIPI2, WWOX, XRN1, YAP1, YARS1, YTHDC2, ZC2HC1A, ZC3H15, ZC3HAV1, ZFYVE16, ZNF318, ZNF598, ZWINT, ZYX

Column: pbio.3000679.s008.xlsx-PlusRapaRelative-Rapa_enriched_1_25
Genes (293): ABCF3, ABL2, ACIN1, AFF4, AHSA1, ALDH3A2, AMOTL1, ANLN, ANXA6, AP2S1, AP3B1, APC, ARHGEF16, ATG3, AVEN, BAIAP2L1, BAZ1B, BICC1, BMP2K, BPNT1, BZW2, C10orf88, C1orf198, C21orf91, C2CD4C, CAMSAP3, CAND1, CCDC112, CCDC124, CCDC138, CCDC15, CCDC18, CCDC66, CCDC9, CCDC93, CCHCR1, CDC123, CDR2, CDR2L, CEP128, CEP162, CEP43, CEP57, CEP63, CEP85L, CEP97, CHD4, CHMP4B, CKAP2L, CNOT10, COPZ1, CRACD, CRTC1, CSNK1A1L, CSRP2, CTIF, CTTNBP2NL, CYLD, DAP, DARS2, DBN1, DCTN2, DDOST, DDX10, DDX5, DHX36, DIAPH2, DIDO1, DIP2A, DLD, DNAAF2, DNAJB1, DNAJC12, DNMBP, DOCK7, DPY30, DPYSL4, DRC4, DTNA, DUSP12, DZIP1, EEF2K, EIF2S3, EIF3E, EIF3H, ELOVL1, ENTR1, EPB41L2, EXOC3, FAM117B, FAM161A, FAM193B, FAM50A, FAM91A1, FARSB, FAXDC2, FBXW11, FHOD1, FIP1L1, FKBP3, FNDC3A, FUBP3, G3BP2, GCC1, GIPC1, GIT1, GLCCI1, GOLGA5, GOLPH3, GSPT1, GTF2E2, GTF3C4, HACD3, HAUS4, HCFC1, HNRNPAB, HOOK1, HSD17B4, IFIT5, IFT54, IFT81, IK, ILKAP, INPPL1, IPMK, IPO5, IPO8, IQCB1, ITGB3BP, KARS1, KATNAL1, KEAP1, KIAA0753, KIAA1328, KIF16B, KIF18B, KIF20A, KIF3B, KIF5B, KIZ, KLC2, KPNA3, KPNA6, L3MBTL3, LARP4, LASP1, LCA5, LIMCH1, LPP, LRCH2, LRRC40, MAD1L1, MAEA, MAP4K5, MAP7D3, MAPKAPK2, MAPRE2, MDC1, MED4, MIB1, MLF1, MOB3B, MPRIP, MSN, MTDH, MTMR6, MTOR, MYH7B, NAA15, NCAPH, NDC80, NDE1, NFKBIE, NMT1, NOP14, NPLOC4, NSF, NSFL1C, NT5DC2, NUCB2, NUCKS1, NUP133, ODF2, OFD1, OLA1, ORC2, PDAP1, PDRG1, PDZRN3, PFKP, PGAM4, PGK1, PHAX, PHB2, PIBF1, PICALM, PIK3C2A, PIP4K2C, PLK1, POLA2, POLDIP3, POLH, PPID, PPP1R10, PPP1R12A, PRIM2, PRKAR2A, PRPF19, PRUNE1, PSMA4, PSMD12, PSMD8, PSPC1, PTK2, RAB10, RAB3GAP1, RAB3GAP2, RADX, RAI14, RBM17, RBSN, RIC8A, RICTOR, RILPL1, RNF25, RPF2, RPN1, RPS5, RRBP1, SCOC, SEL1L, SENP2, SEPTIN8, SGF29, SH3KBP1, SHC1, SLC36A4, SMAP2, SNX6, SNX9, SPATS2, SPDL1, SRP54, SSX2IP, STARD13, STRIP1, STRN, STRN3, STRN4, SUPT5H, SYDE1, TAF7, TARDBP, TBC1D22B, TBC1D31, TBL3, TCERG1, TFAP2B, THOC7, TK1, TNNC2, TNPO2, TOM1L2, TOX2, TPPP, TPX2, TRIM26, TRIM37, TRIP6, TSC1, TTC4, TUBA1B, TXNL1, UBAP1, UBFD1, UBP1, UGGT1, USP14, USP7, USP9Y, UTP14A, VASP, VPS53, WAPL, WASL, WDR70, XIAP, ZC3H14, ZC3H18, ZC3H4, ZNF512, ZNF655, ZW10

Column: pbio.3000679.s008.xlsx-PlusRapaRelative-Rapa_depleted_0_75
Genes (210): AAK1, AARS1, ABCF1, ABI1, ADAR, AGFG1, ANAPC4, ANKHD1, ANKRD17, ARFGAP1, ASNS, ATG2B, ATG4C, ATP6V1A, ATXN10, AZI2, BCAS2, BLOC1S4, BLTP2, BRD4, BRIX1, BZW1, CAMK1, CASKIN2, CCDC174, CCDC28A, CCDC92, CCNT2, CDC73, CDK1, CENPE, CENPH, CEP152, CEP170B, CEP350, CEP83, CEP89, CFAP36, CNN2, COG7, COMMD8, COPA, CTNNAL1, CTNND1, CYB5R3, DBNL, DCP1B, DCTN1, DDX42, DIS3, DLG1, DNM1L, DNMT1, DTX3L, DVL1, DYNC1LI1, ECD, EDC4, EIF2AK2, EIF5B, ELP1, ELP4, EPB41, EPS8, EVI5, EXOC1, FAM184A, FAM193A, FARSA, FBXL18, FNBP1, FXR1, GAPVD1, GEMIN5, GGA1, GGA3, GKAP1, GPI, GSDME, GSE1, GTSE1, HROB, ICE2, IDH1, IPO9, KIAA1671, KIF4B, KPNB1, LAMA5, LIMA1, LIMD1, LMO7, LTV1, LZTFL1, MAGED1, MAP4, MAPRE1, MAPT, MARK2, MICALL1, MKI67, MNS1, MPHOSPH9, MPP1, MSTO1, MYO6, N4BP1, NANP, NAV1, NCK1, NCK2, NEDD1, NEFM, NFKB1, NFX1, NRBF2, NUMB, NUP62, NXPH1, OXSR1, PALLD, PATL1, PAWR, PCNT, PDLIM7, PEX5, PHACTR4, PHF3, PIH1D1, PIK3C3, PIP4K2A, PLA2G4A, PLEKHA5, PLIN3, PLS1, PPP1R2, PPP6R3, PRPF8, PRRC2A, PRRC2C, PSME2, R3HCC1L, RANBP1, RANBP2, RAPH1, RASSF8, RB1CC1, RBBP6, RBM33, REPS1, RFC4, RNF10, RPAP2, RPAP3, RTN4, SART1, SCYL2, SIK2, SKA3, SLK, SMARCE1, SNRPE, SNX5, SPAG9, SPART, SPAST, SPATS2L, SPICE1, SRGAP2, SRGAP2C, STK24, STX5, STXBP4, SUPT16H, SYAP1, SYNJ1, TANC1, TANK, TBC1D10B, TBCA, TDRD3, TEDC2, TES, TFIP11, TJP1, TNIK, TPD52L2, TRIM9, TRIP12, TRIR, TSNAX, TTC28, TTC9C, TTF2, TUBGCP2, TXNDC9, UBE2O, UFD1, UPF1, USO1, UTP15, UTRN, VPS13A, WDR44, YAP1, YTHDC2, ZC2HC1A, ZC3HAV1, ZNF318, ZWINT

Column: pbio.3000679.s008.xlsx-PlusRapaRelative-Unaltered
Genes (318): ABCF2, ACACB, ACBD3, ADISSP, ADSL, AFDN, AGTPBP1, AHNAK, AIMP2, AMOT, ANK3, ANKRD26, ANKS1A, AP3D1, ARCN1, ARFGAP3, ARFIP1, ARHGAP17, ARHGAP21, ARPIN-AP3S2, ATIC, BAG3, BAIAP2, BBS7, BCAS3, BICD1, BRAP, BTF3, BUB1, BUB1B, CALD1, CAMSAP1, CAMSAP2, CAP1, CAST, CBL, CC2D1A, CCDC14, CCDC22, CCDC43, CCDC50, CCDC6, CCDC77, CCDC85C, CCNB1, CCNB2, CCNT1, CCP110, CD2AP, CDC20, CDV3, CEP112, CEP131, CEP164, CEP170, CEP44, CEP55, CEP72, CEP85, CEP95, CFAP97, CHMP2B, CHMP5, CHMP7, CIAPIN1, CIP2A, CKAP2, CKAP5, CLASP1, CLASP2, CLINT1, CNN3, CNOT11, COPB1, COPG2, CORO1B, CPNE3, CPSF3, CRK, CRKL, CSDE1, CSNK1D, CSPP1, CSTF2, CSTF2T, CSTPP1, CTPS1, CTTN, CUL1, CUL4B, DCP1A, DEPDC1B, DHX29, DIAPH3, DLGAP5, DVL2, DVL3, EDF1, EFHD2, EGLN1, EHBP1, EIF2A, EIF3L, EIF4ENIF1, EIF4G2, EIF4G3, EIF4H, EIF5, ENAH, ENSA, EPB41L3, EPN1, EPS15L1, ERC1, ERCC6L, ETF1, EXOC4, FAM114A2, FBXO5, FERMT2, FKBP1A, FMR1, FUBP3, FXR2, GAK, GCC2, GCFC2, GIGYF2, GIT2, GLE1, GOLGA3, GPRASP2, GRK2, GTF2A1, HAUS1, HAUS2, HAUS3, HAUS6, HAUS8, HBS1L, HDDC2, HDLBP, HLCS, HMG20A, HMMR, IFT20, IFT46, IFT57, IFT74, IGBP1, IPO7, IRAK1, JPT1, KATNA1, KIAA0586, KIF14, KIF23, KIF3A, KIF7, KPNA4, LARP1, LRRFIP1, LUZP1, LYPLA2, MACROH2A1, MAD2L2, MAP4K4, MCM10, MED29, MOB3A, MRE11, MRTFB, MTMR1, N4BP2, NAP1L4, NCAPG, NEK1, NEK9, NHLRC2, NOL11, NSDHL, NUDC, NUDT5, NUF2, NUMBL, NUP214, OCRL, ODF2L, OSBPL11, PAK4, PALM2AKAP2, PCM1, PDCD5, PDCD6IP, PDLIM1, PDLIM4, PDLIM5, PEA15, PGAM4, PHAX, PKN2, PLEKHA1, PLRG1, PLS3, PMPCA, PNN, PPFIA1, PPP1R9B, PPP2R5D, PRMT7, PRPF3, PRRC2B, PSMD13, PSMD4, PTPN11, PXN, PYGL, PYM1, RAB8A, RANBP3, RANGAP1, RBM26, RBM27, RDX, RELCH, RNF214, RPGRIP1L, RPN1, RPRD2, RUFY1, SAMD4B, SAP30BP, SASS6, SCYL3, SDCBP, SEC24B, SEC31A, SECISBP2, SEPTIN9, SH3D19, SH3GL1, SH3GLB1, SH3PXD2B, SHC1, SLC16A1, SMAP1, SMG6, SMG7, SMG9, SMU1, SNAP29, SNCA, SNW1, SNX1, SNX2, SNX4, SPEN, SRP68, SRSF11, STAM, STAT1, STAT3, STEEP1, STK3, STMN1, STRAP, SUGP1, SUGT1, SWAP70, TAB3, TACC3, TBC1D15, TBC1D2B, TBC1D5, TBCE, TCHP, TEX9, THOC2, TIPRL, TKT, TLN1, TMF1, TNIP1, TNRC6B, TP53BP2, TPD52, TPR, TRIM25, TROAP, TTC12, TTK, TXLNA, TXLNG, UACA, UBAP2, UBE2M, UNC45A, UPF3B, USP15, UTP4, VBP1, VCL, VCPIP1, VIPAS39, VPS11, VPS25, VPS50, VPS54, WDR36, WDR43, WIPI2, WWOX, XRN1, YARS1, ZC3H15, ZFYVE16, ZNF598, ZYX
